Gene lists read by software from the paper's tables and supplementary files (Rummagene). Names were converted to human gene symbols, whatever the organism studied; row order is not kept.

Genes (120): ESPN, SOX10, PTPRQ, SLC26A5, SLC4A11, KCNJ10, GRXCR1, MYH9, COL4A3, CEACAM16, COL11A1, GATA3, MYO1A, OPA1, ADGRV1, TRIOBP, CDH23, FGFR1, CLRN1, ILDR1, TNFRSF11B, DIAPH3, LHFPL5, COL9A2, MYO6, SOBP, TPRN, DSPP, PHEX, ATP2B2, PAX3, KCNQ1, COL4A5, SLC26A4, CHD7, TMIE, MYO3A, FOXI1, FGFR3, HOXA2, WHRN, LRTOMT, HOXA1, MARVELD2, MYH14, IGF1, OTOG, CLDN14, SOX9, PAX2, TECTA, ACTG1, MYO15A, PDSS1, WFS1, POU3F4, FGF3, TMPRSS3, KCNQ4, LRP2, PJVK, SERPINB6, POU4F3, PCDH15, PRPS1, GRHL2, PRRX1, CCDC50, GIPC3, COL2A1, EDN3, TCOF1, COL9A1, LOXHD1, CRYM, SLC17A8, TMC1, OTOF, BSND, EYA1, GJA1, ESRRB, KCNE1, GJB3, EYA4, SEMA3E, USH1C, GSDME, DIAPH1, STRC, COCH, TIMM8A, EDNRB, MYO7A, SIX1, USH1G, GLI3, FGFR2, TJP2, MSRB3, CACNA1D, USH2A, DLX5, GJB6, GPSM2, NDP, OTOA, PDZD7, SNAI2, SIX5, DIABLO, SLC19A2, SERAC1, COL4A4, HGF, ALMS1, RDX, MITF, SMPX, SMAD4
Column: MGG3-11-e2193-s001.xlsx-Table_S1-GJB2
Caption: At 20 months of age, clinical gene panel involving 127 genes (Table **S1**)  Table S1. Gene list of clinical 127 gene panel  Click here for additional data file

Paper: PMC10337273
